Gene lists read by software from the paper's tables and supplementary files (Rummagene). Names were converted to human gene symbols, whatever the organism studied; row order is not kept.

Genes (13): CCN2, FN1, GAPDH, KCNK2, MYOC, PIEZO1, SMAD2, SMAD3, SMAD7, SNAI1, TRPC1, TRPV4, YAP1
Column: elife-104894.nxml-Table_2-Gene

Paper: PMC12187138
